Paper: PMC4492462
Source: Rummagene, which extracts columns of genes from supplementary tables. Genes are given as human symbols even where the study used another organism, and not in the table's order.

Column: GBB-14-377-s001.doc-1-Gene
Caption: Table S1: Associations of DYX2 and neurochemical signaling genetic markers with SSD case status in the individual Cleveland SSD (Table S1a and Table S1c) and Denver SSD (Table S1b and Table S1d) cohorts  Click here for additional data file
Genes (6): RIPOR2, DCDC2, GPLD1, CHRNB2, KIAA0319, GMNN

Column: GBB-14-377-s001.doc-2-Gene
Genes (8): BDNF, DCDC2, PKNOX2, ANKK1, DRD2, RIPOR2, KIAA0319, ALDH5A1

Column: GBB-14-377-s002.doc-1-Gene
Caption: Table S2: Associations of DYX2 and neurochemical signaling genetic markers with GFTA in the individual Cleveland SSD (Table S2a and Table S2c) and Denver SSD (Table S2b and Table S2d) cohorts  Click here for additional data file
Genes (7): RIPOR2, DCDC2, NRSN1, ANKK1, ALDH5A1, DRD2, KIAA0319

Column: GBB-14-377-s002.doc-3-Gene
Genes (8): ALDH5A1, KIAA0319, HYKK, RIPOR2, CHRNA3, NRSN1, ANKK1, DCDC2

Column: GBB-14-377-s005.doc-0-Gene
Caption: Table S5: (a) Associations with P < 0.05 in meta‐analysis of SSD case status in the Cleveland SSD (210 Affected, 257 Unaffected) and Denver SSD (113 Affected, 106 Unaffected) under an additive model. (b) Associations with P < 0.05 in meta‐analysis of SSD case status in the Cleveland SSD (210 Affected, 257 Unaffected) and Denver SSD (113 Affected, 106 Unaffected) under a dominant model  Click here for additional data file
Genes (5): ANKK1, RIPOR2, BDNF, CHRNB2, PKNOX2

Column: GBB-14-377-s005.doc-1-Gene
Genes (6): PKNOX2, DRD2, KIAA0319, ANKK1, RIPOR2, BDNF

Column: GBB-14-377-s007.doc-0-Gene
Caption: Table S7: (a) Associations with P < 0.05 in meta‐analysis of composite PA score in the Cleveland SSD (n = 96) and Denver SSD (n = 128) under an additive model. (b) Associations with P < 0.05 in meta‐analysis of composite PA score in the Cleveland SSD (n = 96) and Denver SSD (n = 128) under a dominant model  Click here for additional data file
Genes (7): C6orf62, DCDC2, CHRNB3, GMNN, MRS2, KIAA0319, RIPOR2

Column: GBB-14-377-s003.doc-0-Gene
Caption: Table S3: Associations of DYX2 and neurochemical signaling genetic markers with PA in the individual Cleveland SSD (Table S3a and Table S3c) and Denver SSD (Table S3b and Table S3d) cohorts  Click here for additional data file
Genes (8): PKNOX2, MRS2, GPLD1, ALDH5A1, RIPOR2, CHRNB3, ANKK1, DCDC2

Column: GBB-14-377-s003.doc-2-Gene
Genes (6): DCDC2, MRS2, CHRNB3, ANKK1, RIPOR2, GPLD1

Column: GBB-14-377-s003.doc-3-Gene
Genes (5): KIAA0319, NRSN1, C6orf62, RIPOR2, DCDC2
